Gene lists read by software from the paper's tables and supplementary files (Rummagene). Names were converted to human gene symbols, whatever the organism studied; row order is not kept.

Genes (5): SDHA, SDHAF2, SDHB, SDHC, SDHD
Column: v1.xml-Table_1-Gene; v1.xml-Table_1-Syndrome

Paper: PMC5022786
